Paper: PMC9611729
Source: Rummagene, which extracts columns of genes from supplementary tables. Genes are given as human symbols even where the study used another organism, and not in the table's order.

Column: vaccines-10-01768.nxml--Ligand
Caption: to monitor changes in expression of nine different receptors on peripheral blood mononuclear cells (**Table 1**)  Flow cytometric panel for the identification of homing receptors expressed by antigen-specific lymphocyte populationE-cadherinLLT-1CXCL9, CXCL10, CXCL11CXCL13CXCL16CCL20CCL19, CCL21CCL25CCL27, CCL28
Genes (5): CCL20, CCL25, CLEC2D, CXCL13, CXCL16
